Paper: PMC6677896
Gene lists read by software from the paper's tables and supplementary files (Rummagene). Names were converted to human gene symbols, whatever the organism studied; row order is not kept.

Column: 41598_2019_Article_47703.nxml--Gene
Caption: preset criteria of an adjusted p-value < 0.05, a total of 53 genes from **2**  List of most significant upregulated and downregulated genes in septic shockDDIT4CCL3PRG2MT1MCDC20KIF20AMAFFEBI3MELKTOP2ANUSAP1RGL1ARHGEF40LOC254896SLC46A2TNFRSF10C
Genes (15): EBI3, CDC20, PRG2, MAFF, NUSAP1, RGL1, MT1M, TNFRSF10C, SLC46A2, TOP2A, ARHGEF40, MELK, DDIT4, CCL3, KIF20A

Column: 41598_2019_47703_MOESM1_ESM.xlsx-DGE_FoldChange-Gene
Caption: pediatric septic shock dataset contains gene expression profiles of peripheral blood samples collected from **1**  Dataset 1
Genes (51): CDC45, NDUFV2, EMP1, CCL3, SDC4, NUSAP1, CDC20, CCNF, SCD, C11orf96, REXO5, KIF20A, TFRC, RGL1, SLCO4A1, PRG2, MELK, AKIP1, SPAG5, ETV5, BTG3, EPDR1, DDIT4, CDK1, CCL2, JUN, HJURP, SLC39A8, CD86, MAFF, MT1M, APOC1, RAD51, EBI3, ESPL1, CXCL3, TOP2A, SPRED2, PRG3, ARHGEF40, CFH, TCEAL9, SLC46A2, CCL20, LMNA, KIF2C, CCNB2, RCBTB2, TNFRSF10C, AREG, NEK2
